Paper: PMC9636548 (part 2 of 5)
Gene lists read by software from the paper's tables and supplementary files (Rummagene). Names were converted to human gene symbols, whatever the organism studied; row order is not kept.

Column: mmc22.xlsx-S_Fig14B_VennDPPS_Am_Ex_Telomer-GeneName
Caption: S8, S9, S10, S11, S12, S13, S14, S15, S16, S17, S18, S19, S20, S21, **S22**  Table S22. Comparison of DEpP, DPPS to verified databases, related to Figure 6
Genes (2279): AAK1 AAR2 AARS2 AARSD1 AASDHPPT AASS ABCB6 ABCB7 ABCC10 ABCC11 ABCC12 ABCC2 ABCC3 ABCC4 ABCC6 ABCC8 ABCC9 ABCD1 ABCF1 ABLIM1 ABLIM2 ABLIM3 ACACA ACACB ACAD10 ACAD9 ACADVL ACAT2 ACD ACE ACIN1 ACLY ACOT7 ACP1 ACTA2 ACTB ACTN1 ACTR2 ACTR3 ACTR3B ACTR3C ACTR5 ACTR8 ACY1 ACYP2 ADA ADA2 ADAMTS4 ADISSP ADK ADPRH ADSS2 AFAP1L1 AFAP1L2 AFDN AHCY AHCYL1 AHCYL2 AHNAK AHR AHSA1 AIFM1 AIPL1 AKAP1 AKAP13 AKAP6 AKAP8 AKIRIN1 AKR1A1 AKR1B10 AKR7A3 AKT1S1 ALDH1A1 ALDH2 ALDH3A1 ALG9 ALPK3 ALPL ALYREF AMOT AMPD1 AMPD2 AMPD3 AMPH ANAPC1 ANAPC4 ANAPC7 ANGPT4 ANK2 ANKLE1 ANKMY2 ANKRD2 ANOS1 ANP32B ANP32E ANXA1 ANXA2 ANXA4 ANXA5 ANXA7 ANXA8L1 AP2A2 AP3D1 APAF1 APEH APEX1 API5 APLF APOBEC3F APPL1 APPL2 AR ARF1 ARF3 ARF4 ARF5 ARF6 ARFGEF1 ARHGAP10 ARHGAP12 ARHGAP15 ARHGAP20 ARHGAP21 ARHGAP23 ARHGAP26 ARHGAP27 ARHGAP35 ARHGAP42 ARHGAP45 ARHGAP9 ARHGDIA ARHGEF1 ARHGEF17 ARHGEF18 ARHGEF2 ARHGEF28 ARHGEF7 ARID3A ARID3B ARID4A ARID4B ARK2N ARL4A ARL4C ARL4D ARL5B ARMC6 ARPC2 ARPC5 ARPC5L ARPP19 ARPP21 ARRB1 ARRDC1 ARRDC2 ARRDC3 ARRDC4 ARRDC5 ARV1 ARVCF ASAP3 ASB3 ASF1A ASF1B ASH2L ASNS ASPG ASS1 ATAD2 ATAD5 ATF1 ATF2 ATF6 ATF7 ATG16L1 ATG16L2 ATG2A ATM ATP1A1 ATP2A2 ATP2B2 ATP5PB ATP6V1A ATP8A1 ATR ATRIP ATXN2L AUP1 AURKA AURKB AVPR1B AZGP1 BABAM1 BAG3 BAIAP2L1 BANP BARD1 BAZ2A BCAP31 BCAS3 BCCIP BCKDHA BCKDK BCL11A BCL7B BDKRB2 BET1L BHLHE40 BIN1 BIN2 BLM BMERB1 BMP2K BMP7 BNIP1 BNIP3L BOD1L1 BRCA1 BRCA2 BRD2 BRIP1 BRMS1 BRMS1L BRSK2 BUB3 BUD23 BZW1 C10orf71 C12orf43 C19orf53 C1D C1QBP C1orf174 C1orf35 C9orf78 CABP1 CABP2 CABP4 CACNA1B CACYBP CALD1 CALM2 CALM3 CALML3 CALML4 CALML5 CALML6 CAMK1 CAMK1D CAMK1G CAMK2A CAMK2B CAMK2G CAMKK1 CAMKV CAMLG CAND1 CAP2 CAPRIN1 CAPZB CARM1 CARS1 CASK CASP7 CAST CAVIN1 CAVIN2 CAVIN4 CBX1 CC2D1B CCAR2 CCDC124 CCDC137 CCDC32 CCDC43 CCDC9 CCM2 CCNA2 CCNB1 CCNE1 CCNE2 CCNL1 CCNL2 CCNQ CCNT1 CCNT2 CCS CCT4 CCT5 CCT6A CCT7 CCT8 CD33 CD7 CDC16 CDC20 CDC20B CDC23 CDC25A CDC25B CDC27 CDC37 CDC45 CDC73 CDCA8 CDK1 CDK10 CDK11A CDK11B CDK13 CDK15 CDK16 CDK17 CDK18 CDK19 CDK2 CDK20 CDK5 CDK8 CDK9 CDKL2 CDKN2B CEBPA CEBPB CENPF CENPO CEP128 CEP131 CEP164 CEP170 CEP68 CEP85 CERK CERS1 CFAP58 CFL1 CFTR CGGBP1 CHAF1B CHD5 CHD8 CHEK1 CHEK2 CHFR CHMP2B CHMP4A CHMP4B CHMP4C CHMP7 CHN1 CHN2 CHTF18 CHTF8 CIRBP CKB CLASP1 CLASP2 CLASRP CLDN5 CLIC1 CLIC3 CLIP1 CLPB CLSPN CMPK1 CMTR1 CMYA5 CNBP CNOT2 CNPPD1 CNST COCH COG3 COP1 COQ8B CORO1B CORO6 COTL1 CPNE2 CPNE3 CPPED1 CPSF4 CPSF6 CREB5 CREBBP CRIP2 CRTC1 CRTC3 CRYAB CRYBB1 CRYBG3 CRYGS CRYM CSDC2 CSE1L CSNK1A1 CSNK1A1L CSNK1D CSNK1G1 CSNK1G2 CSNK1G3 CSNK2A1 CSNK2A2 CSNK2B CSRP1 CSRP3 CSTF2 CSTF2T CSTF3 CTAG1A CTAG1B CTAG2 CTBP1 CTC1 CTCF CTCFL CTDP1 CTIF CTNNB1 CTNND1 CTSC CUL4A CYFIP1 CYLC2 DAP3 DAPK2 DARS1 DARS2 DAW1 DBF4B DBNDD1 DBNL DCLK1 DCLRE1A DCLRE1B DCLRE1C DCTN2 DCTN4 DCX DDB1 DDX1 DDX17 DDX19B DDX20 DDX24 DDX39A DDX39B DDX3Y DDX46 DDX5 DDX50 DEPTOR DES DGKZ DHCR7 DHDDS DHFR DHFR2 DHX15 DHX16 DHX29 DHX32 DHX33 DHX34 DHX35 DHX36 DHX37 DHX38 DHX40 DHX57 DHX8 DHX9 DIP2C DKC1 DLAT DLG2 DLG4 DLST DMAP1 DMC1 DMD DMPK DMTN DNA2 DNAJA1 DNAJA2 DNAJB1 DNAJB11 DNAJC11 DNAJC25 DNAJC3 DNAJC6 DNAJC8 DNAJC9 DNMT1 DNMT3A DNMT3B DNPH1 DNTT DOC2B DOCK2 DOCK6 DOCK7 DOK2 DOLPP1 DOT1L DPP3 DPY30 DPYSL2 DPYSL3 DQX1 DRC4 DSCC1 DSG2 DTNA DTYMK DUSP10 DUSP11 DUSP22 DUSP26 DUT DYDC1 DYDC2 DYNC1LI2 E2F1 E2F2 E2F3 E2F4 E2F5 E2F6 E2F8 ECHDC1 ECT2 EDF1 EDN2 EEF2 EEF2K EEFSEC EFCAB3 EFCAB7 EFCAB9 EFTUD2 EGR1 EHBP1L1 EHMT1 EI24 EID3 EIF2AK4 EIF2B3 EIF3A EIF3J EIF4A1 EIF4A2 EIF4A3 EIF4B EIF4ENIF1 EIF4G1 EIF4H EIF5A EIF5A2 EIF5B ELAVL1 ELOVL1 ELOVL2 ELOVL3 ELOVL4 ELOVL5 ELOVL6 ELOVL7 ELP1 EMD EME1 EMILIN2 EML1 ENAH ENO2 ENSA EP300 EPAS1 EPB41 EPHA4 EPHA6 EPHX2 EPS8L1 ERCC1 ERCC2 ERCC3 ERCC4 ERG ERH ERMP1 ESR1 ESR2 ESYT2 ETAA1 ETFA ETHE1 ETS1 ETS2 ETV1 ETV4 EVL EWSR1 EXO1 EXOC1 EXOC7 EXOSC6 EZH1 EZH2 FAAP100 FAAP24 FABP2 FABP3 FAM110B FAM131B FAM241B FAM50A FAM53C FANCA FANCB FANCC FANCD2 FANCE FANCF FANCG FANCI FANCL FANCM FARP1 FARSA FARSB FBH1 FBL FBP1 FBXO21 FBXO22 FEN1 FERMT3 FES FGD5 FGF13 FGFR3 FGFR4 FH FHL1 FHL3 FHOD1 FHOD3 FILIP1 FILIP1L FKBP3 FKBP5 FKBP6 FKBP8 FLI1 FLNA FLNB FLNC FMNL1 FNBP1 FNTA FOS FOSB FOSL1 FOXD2 FOXD4 FOXF2 FOXH1 FOXJ1 FOXJ2 FOXJ3 FOXK1 FOXK2 FOXL2 FOXM1 FOXN1 FOXN2 FOXN3 FOXN4 FOXO1 FOXO3 FOXO6 FOXP1 FOXP2 FOXP3 FOXP4 FOXR1 FPGS FRAT2 FRG1 FUBP1 FUNDC2 FUS FXN FXR1 FXR2 FYN FZR1 G3BP1 G3BP2 GABRB3 GAGE5 GAK GAMT GANAB GAP43 GAPDH GAPVD1 GAR1 GAS2L1 GATA1 GATA2 GATA3 GATA4 GATA5 GATA6 GBE1 GCSH GDAP1 GDAP1L1 GEN1 GET4 GFPT2 GHR GIGYF2 GINS3 GLDC GLG1 GLI1 GLI2 GMDS GMIP GMNN GMPS GNE GNL3 GNL3L GNMT GOLGA4 GPA33 GPATCH4 GPATCH8 GPHN GPKOW GPR52 GREM1 GRHL2 GRIP2 GRPEL1 GRWD1 GSPT1 GSS GSTZ1 GTF2A1 GTF2A2 GTF2B GTF3C3 GYS1 H2AC1 H2AC16 H2AX H2BC1 H2BC3 H3-3A H3-4 H3C1 H3C10 H3C11 H3C12 H3C2 H3C3 H3C4 H3C6 H3C7 H3C8 H4C1 H4C11 H4C12 H4C13 H4C14 H4C15 H4C16 H4C2 H4C3 H4C4 H4C5 H4C6 H4C8 H4C9 HAAO HABP4 HAGH HAGHL HAT1 HBS1L HCLS1 HDAC1 HDAC2 HDAC3 HDAC4 HDAC8 HDAC9 HDGFL3 HDLBP HELB HELZ HERC1 HEXIM1 HEXIM2 HGD HHAT HHATL HIC1 HIF1A HINT2 HIP1 HIP1R HIVEP2 HK1 HLTF HM13 HMBOX1 HMG20A HMG20B HMGA2 HMGB1 HMGB2 HMGB3 HMGN2 HMGN3 HMGN4 HMGN5 HMMR HMOX1 HNF4A HNMT HNRNPA0 HNRNPA1 HNRNPA1L2 HNRNPA2B1 HNRNPA3 HNRNPCL1 HNRNPD HNRNPM HOOK2 HOXA3 HOXA7 HRG HSD17B10 HSP90AA1 HSP90B1 HSPA12B HSPA1L HSPA4L HSPA6 HSPB1 HSPB6 HSPB7 HSPB8 HSPH1 HTATSF1 HTT HUS1 HUWE1 IDH1 IDH3A IDO1 IFITM1 IFRD2 IGF2BP1 IGF2BP2 IGF2BP3 IGF2R IKZF1 IL1RN ILF2 ILF3 ILKAP IMMT INCENP INO80 INO80B INO80C INO80E INPP5D IP6K3 IPO13 IPO5 IPO8 IQCH IQSEC1 IQSEC3 IRF1 IRS1 IRS2 IRS4 ISCA1 ISCA2 ISG15 ISG20 ISYNA1 ITGAX ITGB1BP2 ITSN1 IVD IVL IWS1 JAZF1 JPH1 JPH2 JSRP1 JUNB JUND KALRN KANK2 KANK3 KASH5 KAT2A KAT2B KCNB1 KCNN3 KCNS3 KCTD15 KCTD16 KCTD17 KDM1A KDM4A KDM4C KDM6A KDM6B KEAP1 KHDRBS1 KHSRP KIAA0930 KIAA1191 KIAA1217 KIAA1671 KIF13B KIF1C KIF4A KIFBP KLF1 KLF12 KLF15 KLF17 KLF2 KLF3 KLF4 KLF5 KLF6 KLF7 KLF8 KLF9 KLHDC4 KLHL24 KMT2A KMT2B KMT2C KMT2D KMT5B KMT5C KPNA2 KPNA3 KPNB1 KRT10 KSR2 LAGE3 LANCL2 LARP1 LARP4B LASP1 LCK LCP2 LDB3 LDHA LDHB LDLRAP1 LEMD2 LEMD3 LEO1 LGALS1 LGALS7 LGMN LIG1 LIG4 LIMCH1 LIMD1 LMCD1 LMO7 LMOD1 LMOD2 LMOD3 LNPEP LONP1 LPIN1 LPIN3 LRATD1 LRATD2 LRCH1 LRCH2 LRCH3 LRIF1 LRR1 LRRC18 LRRC25 LRRC40 LRRC41 LRRC47 LRRC49 LRRC59 LRRC63 LRRIQ4 LRRK1 LRRN1 LRSAM1 LRWD1 LSG1 LSM14A LTA4H LUZP1 LYAR LYPLA1 MACROD2 MACROH2A1 MACROH2A2 MAD1L1 MADD MAGEA4 MAGOHB MAJIN MALT1 MAP1S MAP2 MAP2K3 MAP2K4 MAP2K7 MAP3K1 MAP3K2 MAP3K20 MAP3K3 MAP3K5 MAP4 MAP4K2 MAP4K3 MAP7 MAP7D1 MAPK12 MAPK14 MAPK15 MAPK8 MAPKAPK2 MAPKAPK5 MAPRE3 MAPT MARCHF7 MARCKS MARF1 MARK2 MARK3 MAST1 MAST4 MASTL MAT2B MAX MAZ MBD2 MBD3 MBP MCCC2 MCM3 MCM3AP MCM4 MCM5 MCM6 MCM7 MCPH1 MCRS1 MDFIC MDH1 MDN1 MECOM MED12 MED12L MED13 MED14 MED18 MED31 MEF2D MEI1 MEN1 MET MFF MICA MICAL3 MICALL1 MINK1 MIS18BP1 MITF MLH1 MLH3 MLIP MLX MLXIPL MMS19 MORC3 MORC4 MOV10 MOV10L1 MPG MPHOSPH6 MPND MPZL1 MRC2 MRE11 MRM2 MRPL34 MRPL49 MRPS11 MRTO4 MSH2 MSH3 MSH4 MSH5 MSN MT1X MT3 MTDH MTF2 MTFR1L MTM1 MTOR MTREX MUL1 MUS81 MUTYH MVK MXD1 MXI1 MYB MYBPC1 MYBPC2 MYC MYCBP2 MYCN MYCT1 MYEF2 MYF5 MYF6 MYH10 MYH13 MYLK MYLK2 MYLK3 MYO10 MYO18A MYO18B MYO1C MYOCD MYOG MYOM1 MYOM2 MYOT MYOZ1 MYOZ3 MYPN MZF1 NAA10 NAA11 NAA15 NAA20 NAA35 NABP1 NABP2 NACA NADK NAF1 NAGS NAIF1 NAMPT NANS NAP1L1 NARS1 NASP NAT10 NAT16 NBN NCAPD3 NCAPG NCBP2 NCBP2L NCDN NCK1 NCOA5 NDC80 NDE1 NDOR1 NDRG2 NEB NEDD1 NEDD8 NEFL NEK2 NEK6 NEK7 NEK8 NELFB NEXMIF NEXN NFAT5 NFATC1 NFATC2 NFE2L3 NFIB NFIX NFKB1 NFKB2 NFRKB NFX1 NHEJ1 NHP2 NIPBL NIPSNAP1 NLGN4X NLRP2 NME4 NOC4L NOL12 NONO NOP10 NOP9 NOS1 NOSIP NOSTRIN NPM1 NR1H3 NR2C1 NR2C2 NR2F1 NR2F2 NR2F6 NR3C1 NR5A1 NRAP NRDC NRIP1 NSMCE1 NSMCE2 NSMCE3 NSMCE4A NSUN2 NT5DC2 NTRK1 NUCLEOLIN NUDC NUDCD2 NUDT14 NUDT18 NUDT21 NUFIP1 NUP107 NUP214 NVL NXNL1 OBSCN OCM2 OGG1 OLA1 OPA1 OPHN1 OPTN OR2H1 ORC1 ORC2 ORC3 ORC4 ORC5 ORC6 OSBP OSBPL11 OSBPL6 OSBPL9 OSGEP OSGEPL1 OTUB1 OXCT1 OXR1 OXSR1 PA2G4 PABPC1 PABPC1L2A PABPC1L2B PABPC4 PACSIN1 PACSIN2 PAF1 PAFAH1B1 PAFAH1B3 PAGE2 PAGE5 PAICS PAK4 PAK5 PALB2 PALM PALM2AKAP2 PALMD PAPSS1 PARK7 PARL PARM1 PARN PARP1 PARP2 PARP4 PARVA PASK PAX5 PAX8 PAXIP1 PAXX PBXIP1 PC PCK1 PCM1 PCMT1 PCNA PCNP PCP4 PCSK9 PCYOX1 PCYT1A PDAP1 PDCD2 PDCD6 PDE1B PDE4A PDE4B PDE4D PDGFRA PDHA1 PDHA2 PDK1 PDK2 PDK3 PDK4 PDLIM1 PDLIM2 PDLIM3 PDLIM5 PDLIM7 PDS5A PDXK PEA15 PEPD PERM1 PEX10 PEX16 PEX5 PFDN1 PFKM PFKP PGAM2 PGD PGLS PGM2 PGRMC1 PGS1 PHAX PHF1 PHF20L1 PHGDH PHKA1 PHKA2 PHKB PHLDB1 PHLPP1 PHLPP2 PHPT1 PHYHD1 PHYKPL PI4K2B PIAS1 PIAS2 PIAS3 PIAS4 PIF1 PIGK PIGN PIK3C2A PIK3C2B PIK3C2G PIK3C3 PIK3CA PIK3CB PIK3CD PIK3CG PIK3R4 PIM2 PIN1 PINX1 PIP5K1A PIPOX PIR PITRM1 PITX1 PKIB PKLR PKMYT1 PLA2G4C PLAT PLCB1 PLCB2 PLCB3 PLCB4 PLCD1 PLCD3 PLCD4 PLCE1 PLCG1 PLCG2 PLCH1 PLCH2 PLCL1 PLCZ1 PLEC PLEKHF2 PLIN4 PLK1 PLN PLOD1 PLOD2 PLPP7 PMS1 PMS2 PNCK PNKD PNKP PNMT PNN PNPLA6 PNPO POC1A POC1B POGZ POLA1 POLA2 POLD1 POLD2 POLD3 POLD4 POLDIP3 POLE POLE2 POLE3 POLE4 POLH POLM POLR1A POLR1B POLR1C POLR1E POLR2B POLR2D POLR2E POLR2G POLR2I POMT1 POMT2 POR POT1 POU5F1 PPARG PPFIA1 PPM1A PPM1D PPM1E PPM1F PPM1K PPM1N PPP1CA PPP1CB PPP1CC PPP1R10 PPP1R12B PPP1R14A PPP1R14C PPP1R16A PPP1R17 PPP1R1A PPP1R1B PPP1R1C PPP1R3A PPP2CA PPP2CB PPP2R1A PPP2R1B PPP2R3A PPP2R5A PPP2R5D PPP3CB PPP3CC PPP6C PPP6R3 PRAG1 PRDM16 PRDX1 PRDX3 PRDX4 PRDX6 PRIM1 PRIM2 PRKAA2 PRKAG2 PRKAR2A PRKAR2B PRKCB PRKCQ PRKCSH PRKD1 PRKD2 PRKD3 PRKDC PRKRA PRMT1 PRMT2 PRMT3 PRMT5 PRMT6 PRMT7 PROB1 PROSER2 PRPF19 PRPF31 PRPF38A PRPF4 PRPS1 PRPS1L1 PRPS2 PRPSAP1 PRPSAP2 PRRC2A PSAT1 PSKH1 PSKH2 PSMA1 PSMA2 PSMA7 PSMA8 PSMB11 PSMB5 PSMB6 PSMB8 PSMC4 PSMD10 PSMD11 PSMD12 PSMD13 PSMD5 PSMD6 PSMD8 PSME3 PTDSS2 PTGES3 PTGES3L-AARSD1 PTMA PTPN11 PTPN23 PTPN5 PTPRG PURA PUS7 PXN PYCR3 PYGB PYM1 RAB10 RAB12 RAB1B RAB29 RAB2B RAB32 RAB35 RAB38 RAB5C RAB6A RAB7A RAB7B RAB9A RAB9B RABGEF1 RABIF RABL2A RABL2B RAC1 RACGAP1 RACK1 RAD1 RAD17 RAD18 RAD21 RAD21L1 RAD50 RAD51 RAD51AP1 RAD51B RAD51C RAD51D RAD52 RAD54B RAD54L RAD9A RALGAPA1 RANBP2 RAP1A RAP1GDS1 RAPGEF1 RAPGEF2 RAPGEF3 RARRES2 RASA4B RASGEF1C RASGRF2 RAVER1 RB1 RBBP4 RBBP5 RBBP7 RBBP8 RBBP9 RBFA RBKS RBL1 RBL2 RBM14 RBM15B RBM33 RBM8A RBMY1A1 RBX1 RCC1 RCC2 RCSD1 RECQL RECQL4 RECQL5 REEP1 REEP5 REL RELA RELB REM2 REPIN1 REPS1 REST REV1 REV3L RFC3 RFC4 RFC5 RFPL3 RGMA RGS14 RHBDL1 RHBDL2 RHBDL3 RHPN1 RHPN2 RIC8A RIDA RIF1 RING1 RINT1 RIPOR1 RLIG1 RMI1 RMI2 RNASEH2A RNF10 RNF113A RNF123 RNF2 RNF20 RNF222 RNF31 RNF4 RNF40 RNF7 RNF8 ROCK1 ROCK2 RPA1 RPA2 RPA3 RPAIN RPAP1 RPL10 RPL12 RPL13 RPL17 RPL21 RPL23 RPL23A RPL26 RPL26L1 RPL27 RPL27A RPL31 RPL34 RPL36 RPLP2 RPN2 RPP25 RPRD1A RPRD1B RPS10 RPS10-NUDT3 RPS11 RPS15A RPS16 RPS17 RPS18 RPS19 RPS20 RPS21 RPS23 RPS27A RPS27L RPS28 RPS4X RPS4Y1 RPS4Y2 RPS6KA3 RPS6KA4 RPS6KB1 RPS6KB2 RPS7 RPS8 RPSA RPTOR RRAGA RRAGB RRAGC RRAS2 RRM1 RRP8 RSBN1L RTCB RTEL1 RTF1 RTL6 RTN3 RUNX2 RUVBL1 RUVBL2 RYK RYR2 S100A7 S100A8 S100P SAE1 SAMM50 SAP30 SAP30BP SAP30L SARNP SART3 SBDS SCGB1C1 SCLY SCYL1 SDC2 SDF2L1 SDHA SEC22B SEC24B SEC61A1 SEC61A2 SEC63 SEM1 SENP1 SENP2 SENP3 SENP5 SENP6 SENP7 SEPHS2 SEPTIN9 SERBP1 SERPINB12 SERPINH1 SET SETD1A SETD1B SETD3 SETDB1 SETSIP SETX SF3B4 SFPQ SGO1 SH3BP1 SH3GL2 SH3KBP1 SH3RF2 SH3YL1 SHANK3 SHFL SHMT1 SHQ1 SHROOM4 SIGMAR1 SIMC1 SIN3A SIN3B SIRPD SIRT1 SIRT3 SIRT4 SIRT5 SIRT6 SKIC8 SKP1 SLAIN2 SLC12A2 SLC16A1 SLC16A7 SLC20A2 SLC25A19 SLC25A33 SLC25A36 SLC25A4 SLC25A46 SLC25A5 SLC25A6 SLC38A1 SLC39A10 SLC3A2 SLC41A3 SLC43A2 SLC66A2 SLC6A12 SLC7A10 SLC7A11 SLC7A13 SLC7A5 SLC7A6 SLC7A7 SLC7A8 SLC7A9 SLF1 SLTM SLX1A SLX4 SLX4IP SMAD3 SMARCA1 SMARCA2 SMARCA5 SMARCAL1 SMARCC1 SMARCE1 SMC1A SMC3 SMC5 SMC6 SMCHD1 SMG1 SMG5 SMG6 SMTN SMTNL1 SMTNL2 SMU1 SNAI1 SNAP29 SNCG SNF8 SNRNP40 SNRNP70 SNRPA1 SNRPB SNRPD1 SNRPD3 SNRPE SNTB1 SNW1 SNX22 SOAT1 SOCS1 SOD2 SORBS1 SORL1 SOX5 SP100 SP110 SP140 SP140L SP3 SPA17 SPAG9 SPEG SPHK2 SPO11 SPR SPTB SQSTM1 SRC SRM SRRM1 SRRM2 SRSF9 SSH1 SSRP1 ST6GAL1 STAG1 STAT3 STAT5A STAU2 STBD1 STIM1 STING1 STIP1 STK16 STK26 STMN1 STOM STOML2 STRADA STUB1 STX10 STX6 STX8 STYX SULT1B1 SULT1C2 SULT4A1 SUMO2 SUMO3 SUN1 SUPT16H SUPT5H SUV39H1 SUV39H2 SUZ12 SVIL SWI5 SYAP1 SYDE2 SYK SYNCRIP SYNE1 SYNE2 SYNM SYNPO SYNPO2 SYNPO2L TAB2 TACC2 TADA1 TAF15 TAF2 TAF9 TAGLN TAL1 TALDO1 TAOK1 TARDBP TBC1D1 TBC1D10A TBC1D10B TBC1D15 TBC1D24 TBC1D4 TBCA TBCD TBL1X TBPL1 TBX1 TBX15 TBX2 TBXA2R TCEAL7 TCF7 TCF7L2 TCHHL1 TCP1 TDP1 TDRD1 TDRD10 TDRD12 TDRD3 TDRD5 TDRD6 TDRD7 TDRD9 TDRKH TEAD1 TEAD2 TEAD3 TEAD4 TELO2 TEN1 TENM3 TEP1 TERB1 TERB2 TERF1 TERF2 TERF2IP TERT TEX13A TEX13B TF TFAM TFAP2A TFAP2B TFAP2C TFAP4 TFE3 TFEB TFEC TFPT TFRC TGFBRAP1 TH THEM6 THEMIS2 THG1L THOC1 THOC2 THOC3 THOC5 THOC6 THOC7 TIMMDC1 TINF2 TJP1 TJP2 TKT TLE3 TLN2 TMCC2 TMCC3 TMED10 TMEM100 TMEM109 TMEM201 TMEM38A TMPO TMPRSS13 TMSB10 TMSB4Y TNFRSF6B TNIK TNIP1 TNIP2 TNIP3 TNKS TNKS2 TNNC1 TNNI1 TNNT3 TNPO2 TNPO3 TNS1 TOM1 TOM1L2 TOMM20 TOP2A TOP3A TOP3B TOPBP1 TOX4 TP53 TP53BP1 TP53RK TP73 TPD52L1 TPPP TPR TPRKB TPT1 TRA2B TRAP1 TRAPPC12 TRAPPC2 TRAPPC2B TRAPPC4 TRDN TREX1 TREX2 TRIM15 TRIM16 TRIM22 TRIM23 TRIM3 TRIM7 TRIP10 TRIP13 TRMT1 TRMT5 TRPC5 TRPS1 TSC2 TSEN54 TSG101 TSPY1 TSPY10 TSPY2 TSPY4 TSPY8 TSPYL1 TSPYL2 TSPYL4 TSPYL5 TSPYL6 TSR1 TSSC4 TTBK1 TTBK2 TTI1 TTI2 TTN TUBB TUBB1 TUBB2A TUBB2B TUBB3 TUBB4A TUBB4B TUBB6 TUBB8 TUBE1 TWF2 TXNDC17 TXNIP U2AF1L4 UAP1 UAP1L1 UBAP2L UBE2A UBE2B UBE2D3 UBE2I UBE2M UBE2O UBE2R2 UBR4 UBTF UBTFL1 UBXN2B UCHL1 UCK1 UEVLD UFSP2 UGDH ULK1 UNC45B UPF1 UPF2 UPF3A UPF3B URI1 UROS USF1 USF2 USP18 USP19 USP2 USP21 USP22 USP24 USP33 USP39 USP50 USP7 USP8 UTY VAMP1 VAMP2 VAMP4 VAMP8 VAPA VAPB VCP VDR VGLL4 VIM VIPAS39 VPS18 VPS25 VPS28 VPS36 VPS39 VPS50 VPS54 VRK1 VRK2 VRK3 WARS1 WDHD1 WDR31 WDR38 WDR4 WDR5 WDR5B WDR82 WEE1 WFS1 WHAMM WHR1 WIPF3 WNK1 WRAP53 WRN WRNIP1 WT1 XAGE2 XBP1 XIRP1 XIRP2 XPO1 XRCC1 XRCC2 XRCC3 XRCC4 XRCC5 XRN1 XRN2 YBX3 YES1 YRDC YTHDF1 YTHDF2 YTHDF3 YWHAB YWHAE YWHAG YWHAQ YWHAZ YY1 YY2 ZBTB44 ZBTB48 ZBTB9 ZC3H12B ZC3H18 ZC3HAV1L ZCCHC7 ZEB2 ZFP36 ZFP42 ZFYVE26 ZGPAT ZGRF1 ZKSCAN4 ZMIZ1 ZMIZ2 ZMYM2 ZMYND11 ZNF140 ZNF148 ZNF208 ZNF281 ZNF32 ZNF414 ZNF451 ZNF497 ZNF703 ZNF790 ZNF827 ZNF830 ZNF837 ZNHIT3 ZNHIT6 ZSCAN4 ZSWIM7 ZSWIM8 ZYX

Column: mmc12.xlsx-Fig_1A_Human_Mouse_DEpP_venn-GeneName
Caption: ease of reproducibility (Tables S2, S3, S4, S5, S6, S7, S8, S9, S10, S11, **S12**)  Table S12. Differentially expressed phosphoproteins in exercise datasets, related to Figure 4
Genes (1223): AAK1 AAMDC AARS1 ABCC1 ABCD2 ABCF1 ABHD16A ABL2 ABLIM1 ABLIM2 ABLIM3 ABRAXAS2 ACACA ACACB ACAD9 ACADVL ACE ACIN1 ACTA2 ACTL6A ACTN2 ACTN3 ACTR10 ADAM17 ADAMTS15 ADAMTS4 ADCY9 ADD1 ADSS1 AFAP1L1 AFDN AFG2A AGAP1 AGFG1 AHCTF1 AHNAK AHNAK2 AIMP2 AK1 AKAP1 AKAP12 AKAP13 AKAP6 AKT1S1 AKT2 ALDOA ALG9 ALPK2 ALPK3 ALS2 AMOT AMOTL1 AMPD1 ANK1 ANK2 ANK3 ANKRD11 ANKRD2 ANXA6 ANXA7 AP3D1 AP4B1 AP4E1 APBA3 APOA4 APPL1 ARAF ARFGAP2 ARFGEF1 ARFGEF2 ARGLU1 ARHGAP1 ARHGAP12 ARHGAP17 ARHGAP18 ARHGAP21 ARHGAP45 ARHGAP5 ARHGDIA ARHGEF1 ARHGEF12 ARHGEF17 ARHGEF18 ARHGEF2 ARHGEF7 ARL6IP6 ARPP19 ARPP21 ARVCF ASAP3 ASB2 ASB3 ASPSCR1 ASXL2 ATAD1 ATAD2B ATE1 ATG2A ATG2B ATG9A ATL2 ATP1A2 ATP2A1 ATP2B1 ATP2B2 ATP2B3 ATP8A1 ATRX ATXN1L ATXN2 ATXN2L AUP1 BAG3 BCAS3 BCKDHA BCL2L12 BCL6 BEST3 BET1 BEX2 BIN1 BIRC6 BLTP1 BLTP3A BNIP3 BNIP3L BOD1L1 BOLA1 BORCS6 BRAP BRAT1 BSDC1 C10orf71 C2CD2 C2CD5 C5AR1 CA14 CA3 CACNA1S CACNB1 CALD1 CALM1 CAMK2A CAMK2B CAMK2D CAMK2G CAMKK1 CAMLG CAMSAP1 CAP2 CAPN3 CAPZA2 CAPZB CASKIN2 CASP12 CAST CASZ1 CAVIN1 CAVIN2 CAVIN4 CBX3 CBX5 CC2D1B CCDC124 CCDC146 CCDC39 CCDC6 CCDC85A CCNC CCNY CCPG1 CCS CCT2 CCZ1 CD163 CD248 CD300LB CD33 CDC42BPA CDIP1 CDK16 CDKN1B CDKN2AIP CENPA CENPV CEP128 CEP170 CEP350 CEP68 CFL2 CHAMP1 CHCHD2 CHCHD3 CIC CKAP4 CKM CLASP1 CLASP2 CLCC1 CLCN1 CLCN7 CLDN5 CLEC16A CLINT1 CLIP1 CLUH CMKLR1 CMTM4 CMYA5 CNBP CNOT12 CNOT4 CNST COL6A3 COMT COPA CORO6 CPEB3 CPSF1 CPSF7 CRIP2 CRK CRTC1 CRTC2 CRTC3 CRYAB CRYBG3 CSDC2 CSNK1E CSRP3 CTIF CTNNB1 CTNND1 CTPS1 CTR9 CTTN CUL4A CUL9 CWC22 CWC27 CYP27A1 DAB2IP DAPK2 DAXX DBNL DCAF11 DCAF6 DCAF8 DCLK1 DCTN1 DCTN4 DDX10 DDX17 DDX20 DDX21 DDX23 DDX3X DDX51 DENND1A DENND4B DENND4C DEPTOR DES DFFA DGKZ DHCR7 DHX29 DHX57 DIP2C DIS3L2 DLG1 DMD DMTN DNAJA4 DNAJB2 DNAJC2 DNAJC25 DNM1L DNPH1 DOCK6 DOCK7 DPY19L1 DPYSL2 DPYSL3 DST DTNA DUSP26 DUSP29 DYNC1I2 DYNC1LI1 DYNC1LI2 DYSF E2F8 EBAG9 ECD ECHDC1 EDC3 EEF2 EEF2K EEPD1 EHBP1L1 EI24 EIF3A EIF3B EIF3C EIF4B EIF4EBP1 EIF4EBP2 EIF4ENIF1 EIF4G1 EIF4G2 EIF4G3 EIF5 EIF5B EMILIN2 EML1 EML4 ENAH ENO1 ENO3 ENSA EP400 EPB41 EPB41L1 EPB41L2 EPN2 EPS15 ERC1 ERCC5 ERG ESYT1 ESYT2 EXOC1 EXOC4 EXOC7 FABP3 FADD FAF1 FAM110B FAM114A2 FAM53C FARP1 FARSB FBN1 FBXO38 FCHO2 FGA FGD4 FGD5 FGF13 FHL1 FHL3 FHOD1 FHOD3 FILIP1 FILIP1L FKBP3 FKBP8 FLG2 FLNA FLNB FLNC FMNL1 FNBP1 FNTA FOXO4 FSD2 FUNDC2 FXR1 FXYD1 FYCO1 FYN GAB1 GAPDH GATAD2B GHR GIGYF1 GIT1 GLCCI1 GLYR1 GNL1 GOLGA2 GOLGA3 GOLGA4 GOLGB1 GORASP2 GPBP1 GPD1 GPHN GPN1 GPR157 GPS1 GRIP2 GRK2 GTF2I GYS1 H1-3 H1-4 HBS1L HCFC1 HDAC6 HDGFL2 HDLBP HECTD1 HERC1 HIVEP2 HLCS HM13 HMGA1 HMGN1 HNRNPA1L2 HNRNPA3 HNRNPC HNRNPD HNRNPH1 HNRNPK HOOK2 HOXC10 HP1BP3 HRC HSP90AB1 HSPA12B HSPA1A HSPA1L HSPA4 HSPB1 HSPB3 HSPB6 HSPB7 HSPB8 HSPBP1 HTATSF1 HTT HUWE1 IBTK ICE1 IGF2R IGFN1 IMMT INPP5D INPPL1 INTS1 IQSEC1 IRAK1 IRF2BP2 IRF2BPL IRS1 IRS2 ITGB1BP2 ITGB4 ITSN1 JCAD JMY JPH1 JPH2 JPT1 JSRP1 JUN KALRN KANK2 KANK3 KAT7 KCNB1 KCNJ8 KCNN3 KCNQ5 KIAA0930 KIAA1217 KIAA1671 KIDINS220 KIF13A KIF1C KIF5B KLC1 KLC2 KLC4 KLHL22 KLHL24 KPNA3 KSR1 KTI12 KTN1 LAMTOR1 LARP1 LARP1B LARP4 LARP4B LARP7 LCP1 LDB3 LDLRAP1 LEMD2 LGALSL LIG3 LIMA1 LIMCH1 LIMD1 LMCD1 LMNA LMNB1 LMNB2 LMO7 LMOD1 LMOD2 LMOD3 LMTK2 LNPEP LPAR1 LPIN1 LRBA LRCH3 LRPAP1 LRPPRC LRRC45 LRRC47 LRRC49 LRRFIP1 LSM14A LSMEM1 LUZP1 LYSMD1 MAF1 MAP1A MAP1B MAP1S MAP2 MAP2K1 MAP2K2 MAP2K4 MAP2K6 MAP3K20 MAP3K4 MAP4 MAP4K3 MAP7D1 MAPK1 MAPK12 MAPK14 MAPK3 MAPK9 MAPKAPK2 MAPRE1 MAPRE2 MAPRE3 MAPT MARCHF7 MARCKS MARK2 MARK3 MAST1 MAST2 MAST4 MATR3 MAVS MB21D2 MBP MCC MCRIP1 MDFIC MECP2 MED1 MEF2A MEF2C MEF2D MEPCE METAP2 MFF MGRN1 MIA2 MIA3 MICAL3 MICALL1 MIDEAS MIEF1 MIEF2 MIGA2 MINDY1 MINDY2 MINK1 MIS18A MKNK1 MKNK2 MKRN2 MLF1 MLIP MLXIPL MMGT1 MOCS2 MON1A MPHOSPH10 MRC2 MSRB3 MTA1 MTA2 MTDH MTFP1 MTFR1L MTHFD1 MTM1 MTMR6 MTOR MUL1 MVB12A MVB12B MYBBP1A MYBPC1 MYBPC2 MYBPH MYCBP2 MYCT1 MYH1 MYH13 MYH2 MYH3 MYH4 MYH7 MYL1 MYL11 MYLK MYLK2 MYLK3 MYLK4 MYO18A MYO18B MYOM1 MYOM2 MYOM3 MYOT MYOZ1 MYOZ3 MYPN NAA30 NACA NARS1 NCBP1 NCK1 NCOA5 NDE1 NDRG1 NDRG2 NDRG3 NDUFV3 NEB NEDD1 NEDD4 NEDD8 NEFH NEK3 NEK9 NES NEXN NF1 NFATC1 NFIA NFIB NFIL3 NFIX NME2 NOL3 NOP2 NOP56 NOS1 NOS3 NOSTRIN NPEPL1 NPEPPS NR3C1 NR4A1 NRAP NRDC NSFL1C NUCB1 NUCLEOLIN NUDT19 NUFIP2 NUMA1 NUP153 NUP155 NUP188 NUP214 NUP98 OBSCN OCIAD1 OCSTAMP OGDH OGFR OPTN OSBP OSBPL11 OSBPL1A OSBPL6 OSBPL9 OTUD4 OTUD7B OXR1 OXSR1 P2RY2 PABIR1 PACS2 PACSIN3 PADI2 PAIP1 PAK2 PALLD PALM PALM2AKAP2 PALMD PANK4 PANX1 PARN PARP3 PARVA PAXBP1 PBXIP1 PCBP1 PCDH1 PCDH12 PCIF1 PCM1 PCNT PCYOX1 PCYT1A PCYT1B PDAP1 PDCD11 PDCD4 PDE4A PDE4B PDE4D PDE6C PDHA1 PDHA2 PDIA6 PDLIM1 PDLIM3 PDLIM5 PDLIM7 PEAK1 PEBP1 PERM1 PEX10 PEX16 PFKL PFKM PGAM2 PGK1 PGM1 PGP PGRMC2 PHC3 PHF2 PHIP PHKA1 PHKA2 PHKB PHLDB1 PI4K2A PIP5K1A PKM PKN2 PLA2G4C PLAA PLCB3 PLCL1 PLCL2 PLEC PLEKHF2 PLEKHM2 PLIN4 PLN PLPP1 PLPP6 PLPP7 PML PNN PNPLA6 PNPLA7 POGZ POLL POPDC1 PPFIA1 PPHLN1 PPIP5K1 PPM1A PPM1G PPM1J PPME1 PPP1R12A PPP1R12B PPP1R14A PPP1R14C PPP1R16A PPP1R1A PPP1R1C PPP1R3A PPP1R3C PPP1R7 PPP2R3A PPP2R5A PPP2R5C PPP2R5D PPP3CA PPP3CB PPP3CC PPP6R2 PRAG1 PRDM2 PRKAA1 PRKAA2 PRKAB2 PRKAG2 PRKAR2A PRKCA PRKCE PRKRA PROB1 PRR14 PRR33 PRRC2A PRRC2B PRRC2C PRX PSMA5 PSMC3 PSMD1 PSMD11 PSMD2 PSMF1 PSPH PTDSS1 PTDSS2 PTGES3L PTPN11 PTPN12 PTPN21 PTPRC PXN PYGB PYGM PYGO2 QKI R3HDM1 R3HDM2 RAB12 RAB14 RAB18 RAB2B RAB3GAP2 RABGEF1 RAD23A RAD23B RAF1 RAI1 RANBP10 RANBP2 RANBP3 RANGAP1 RAPGEF1 RAPGEF2 RASA4B RASGRF2 RB1CC1 RBBP6 RBM20 RBM25 RBMX RBMXL1 RC3H2 RCSD1 RDX REEP1 RELT REM1 REPS1 RETREG1 RFC1 RGCC RGS3 RHBDF2 RIOX1 RIPOR1 RNF123 RNF31 RNMT ROCK2 RPL10A RPL19 RPL34 RPL6 RPN1 RPS2 RPS6 RPS6KA1 RPS6KA2 RPS6KA3 RPS6KA5 RPS6KB1 RPS6KB2 RPTOR RRAD RRAGC RRAGD RSRC2 RTKN RTN2 RTN4 RUFY1 RYR1 S100A13 SACK1B SACS SAFB SAMD11 SAMD4A SAMM50 SARAF SCAPER SCLT1 SCN4A SCRIB SCRN2 SDC2 SEC16A SEC22B SEC31A SEC31B SECISBP2 SENP7 SEPTIN7 SEPTIN9 SERBP1 SETD3 SF3B2 SFR1 SGCD SGTA SH2B1 SH3BP5L SH3KBP1 SH3PXD2A SH3RF2 SHANK3 SHROOM4 SIK2 SIRAL2 SIRT2 SLAIN2 SLC12A2 SLC16A1 SLC16A3 SLC16A7 SLC20A2 SLC25A11 SLC25A4 SLC25A46 SLC26A6 SLC2A4 SLC35F6 SLC38A1 SLC41A3 SLC43A2 SLC4A4 SLC4A7 SLC66A2 SLC9A7 SLITRK4 SLX9 SMARCA4 SMCR8 SMG7 SMG8 SMG9 SMPX SMTN SMTNL1 SMTNL2 SMYD2 SNAP29 SNTA1 SNTB1 SNX1 SNX3 SORBS1 SORBS2 SORBS3 SOX6 SPAG9 SPART SPECC1L SPEG SPR SPRY2 SPTAN1 SPTB SPTBN1 SQSTM1 SRA1 SRL SRP14 SRP72 SRPK2 SRRM1 SRRM2 SRRT SRSF1 SRSF11 SRSF3 SRSF4 SSB SSH1 STAT5B STAU2 STBD1 STIM1 STIM2 STK11IP STMN1 STOM STON2 STRN3 STUB1 STX12 STX7 STXBP5 STYX SUGP1 SUN1 SUN2 SVIL SYMPK SYNC SYNE1 SYNE2 SYNJ1 SYNM SYNPO SYNPO2 SYNPO2L SYPL2 SZRD1 TAB2 TAB3 TACC1 TACC2 TAGLN2 TAOK1 TAPT1 TAX1BP1 TBC1D1 TBC1D10B TBC1D15 TBC1D16 TBC1D17 TBC1D24 TBC1D4 TBX15 TBXA2R TCAP TCEA1 TCEA3 TCEAL5 TCF4 TCOF1 TCP11L1 TCP11L2 TEAD1 TEX2 TEX264 TFEB TH THEM6 THOC5 THRAP3 TIMM50 TIMMDC1 TJP1 TJP2 TLCD2 TLE3 TLE4 TMCC1 TMCC2 TMCC3 TMEM100 TMEM11 TMEM245 TMEM38A TMEM41B TMEM63B TMOD4 TMPO TMX1 TNIK TNNC2 TNNI1 TNNI2 TNNT3 TNS1 TNS2 TOE1 TOM1 TOM1L1 TOM1L2 TOMM20 TOMM34 TOMM70 TOP2B TOR1AIP1 TPD52 TPD52L1 TPD52L2 TPI1 TPPP TRA2A TRA2B TRAF6 TRAK2 TRAPPC10 TRAPPC12 TRAPPC9 TRDN TRIM2 TRIM24 TRIM25 TRIM28 TRIM3 TRIM47 TRIM54 TRIM55 TRIP10 TRIP12 TRRAP TSC1 TSC2 TSC22D3 TSC22D4 TSNAX TTC4 TTC7B TTF1 TTF2 TTLL7 TTN TXLNA TXLNB UACA UBA1 UBAP2L UBE2J1 UBE2O UBR3 UBR4 UBR5 UBXN1 UBXN2A UBXN6 UCK1 UCK2 UFD1 UGGT1 UGP2 ULK1 ULK3 UNC45B URI1 USP15 USP19 USP2 USP24 USP45 USP47 USP5 USP8 UTP14A UTRN VAMP3 VAMP5 VAPA VAPB VDAC1 VIM VIPAS39 VPS13D VPS26B VPS50 VPS51 VPS72 WDR59 WDR7 WFS1 WHAMM WIPF3 WIPI2 WNK1 WNK2 WWP2 XIRP1 XIRP2 XRCC6 YAP1 YBX1 YBX3 YTHDC1 ZBTB16 ZBTB20 ZC3H12B ZC3H13 ZC3H14 ZC3H18 ZC3H4 ZC3H7B ZC3HC1 ZDHHC5 ZFP36 ZFP36L1 ZFR ZFYVE16 ZFYVE19 ZFYVE26 ZMYM4 ZNF830 ZSWIM8 ZYX

Column: mmc12.xlsx-Fig1B_Mouse_DEpP_venn-GeneName
Caption: ease of reproducibility (Tables S2, S3, S4, S5, S6, S7, S8, S9, S10, S11, **S12**)  Table S12. Differentially expressed phosphoproteins in exercise datasets, related to Figure 4
Genes (1010): AAK1 AAMDC AARS1 ABCC1 ABCD2 ABHD16A ABL2 ABLIM1 ABRAXAS2 ACACB ACIN1 ACTL6A ACTN2 ACTN3 ACTR10 ADAM17 ADAMTS15 ADCY9 ADD1 ADSS1 AFDN AFG2A AGAP1 AGFG1 AHCTF1 AHNAK AHNAK2 AIMP2 AK1 AKAP1 AKAP12 AKAP13 AKAP6 AKT1S1 AKT2 ALDOA ALPK2 ALPK3 ALS2 AMOTL1 AMPD1 ANK1 ANK2 ANK3 ANKRD11 ANKRD2 ANXA6 AP4B1 AP4E1 APBA3 APOA4 APPL1 ARAF ARFGAP2 ARFGEF2 ARGLU1 ARHGAP1 ARHGAP17 ARHGAP18 ARHGAP45 ARHGAP5 ARHGDIA ARHGEF12 ARHGEF2 ARHGEF7 ARL6IP6 ARPP19 ARVCF ASB2 ASPSCR1 ASXL2 ATAD1 ATAD2B ATE1 ATG2B ATG9A ATL2 ATP1A2 ATP2A1 ATP2B1 ATP2B3 ATP8A1 ATRX ATXN1L ATXN2 ATXN2L BAG3 BCAS3 BCL2L12 BCL6 BEST3 BET1 BEX2 BIN1 BIRC6 BLTP1 BLTP3A BNIP3 BOD1L1 BOLA1 BORCS6 BRAP BRAT1 BSDC1 C10orf71 C2CD2 C2CD5 C5AR1 CA14 CA3 CACNA1S CACNB1 CALD1 CALM1 CAMK2A CAMK2B CAMK2D CAMK2G CAMLG CAMSAP1 CAP2 CAPN3 CAPZA2 CAPZB CASKIN2 CASP12 CAST CASZ1 CAVIN1 CAVIN2 CAVIN4 CBX3 CBX5 CCDC124 CCDC146 CCDC39 CCDC6 CCDC85A CCNC CCNY CCPG1 CCT2 CCZ1 CD163 CD248 CD300LB CDC42BPA CDIP1 CDKN1B CDKN2AIP CENPA CENPV CEP350 CFL2 CHAMP1 CHCHD2 CHCHD3 CIC CKAP4 CKM CLASP1 CLASP2 CLCC1 CLCN1 CLCN7 CLEC16A CLINT1 CLIP1 CLUH CMKLR1 CMTM4 CMYA5 CNBP CNOT12 CNOT4 COL6A3 COMT COPA CORO6 CPEB3 CPSF1 CPSF7 CRK CRTC2 CRYAB CRYBG3 CSNK1E CSRP3 CTNND1 CTPS1 CTR9 CTTN CUL9 CWC22 CWC27 CYP27A1 DAB2IP DAXX DBNL DCAF11 DCAF6 DCAF8 DCTN1 DDX10 DDX17 DDX21 DDX23 DDX3X DDX51 DENND1A DENND4B DENND4C DEPTOR DES DFFA DGKZ DIS3L2 DLG1 DMD DNAJA4 DNAJB2 DNAJC2 DNAJC25 DNM1L DPY19L1 DPYSL3 DST DTNA DUSP29 DYNC1I2 DYNC1LI1 DYNC1LI2 DYSF EBAG9 ECD EDC3 EEF2K EEPD1 EHBP1L1 EI24 EIF3A EIF3B EIF3C EIF4B EIF4EBP1 EIF4EBP2 EIF4ENIF1 EIF4G1 EIF4G2 EIF4G3 EIF5 EML1 EML4 ENO1 ENO3 ENSA EP400 EPB41 EPB41L1 EPB41L2 EPN2 EPS15 ERC1 ERCC5 ERG ESYT1 ESYT2 EXOC4 EXOC7 FABP3 FADD FAF1 FAM114A2 FBN1 FBXO38 FCHO2 FGA FGD4 FGD5 FHL1 FHL3 FHOD1 FHOD3 FILIP1 FILIP1L FLG2 FLNC FMNL1 FOXO4 FSD2 FXR1 FXYD1 FYCO1 GAB1 GATAD2B GIGYF1 GIT1 GLCCI1 GLYR1 GNL1 GOLGA2 GOLGA3 GOLGB1 GORASP2 GPBP1 GPD1 GPHN GPN1 GPR157 GPS1 GRK2 GTF2I GYS1 H1-3 H1-4 HBS1L HCFC1 HDAC6 HDGFL2 HDLBP HECTD1 HERC1 HLCS HM13 HMGA1 HMGN1 HNRNPA3 HNRNPC HNRNPD HNRNPH1 HNRNPK HOXC10 HP1BP3 HRC HSP90AB1 HSPA12B HSPA1A HSPA4 HSPB1 HSPB3 HSPB6 HSPB8 HSPBP1 HTATSF1 HUWE1 IBTK ICE1 IGFN1 INPPL1 INTS1 IRAK1 IRF2BP2 IRF2BPL IRS1 IRS2 ITGB4 ITSN1 JCAD JMY JPH1 JPH2 JPT1 JSRP1 JUN KAT7 KCNJ8 KCNQ5 KIAA1217 KIAA1671 KIDINS220 KIF13A KIF1C KIF5B KLC1 KLC2 KLC4 KLHL22 KSR1 KTI12 KTN1 LAMTOR1 LARP1 LARP1B LARP4 LARP4B LARP7 LCP1 LDB3 LDLRAP1 LEMD2 LGALSL LIG3 LIMA1 LIMCH1 LMCD1 LMNA LMNB1 LMNB2 LMO7 LMOD2 LMTK2 LNPEP LPAR1 LPIN1 LRBA LRPAP1 LRPPRC LRRC45 LRRC47 LRRFIP1 LSMEM1 LYSMD1 MAF1 MAP1A MAP1B MAP1S MAP2K1 MAP2K2 MAP2K4 MAP2K6 MAP3K4 MAP4 MAP7D1 MAPK1 MAPK12 MAPK14 MAPK3 MAPK9 MAPKAPK2 MAPRE1 MAPRE2 MAPT MARCKS MARK2 MARK3 MAST2 MAST4 MATR3 MAVS MB21D2 MCC MCRIP1 MECP2 MED1 MEF2A MEF2C MEF2D MEPCE METAP2 MFF MGRN1 MIA2 MIA3 MICAL3 MICALL1 MIDEAS MIEF1 MIEF2 MIGA2 MINDY1 MINDY2 MINK1 MIS18A MKNK1 MKNK2 MKRN2 MLF1 MLIP MMGT1 MOCS2 MON1A MPHOSPH10 MSRB3 MTA1 MTA2 MTDH MTFP1 MTFR1L MTHFD1 MTMR6 MTOR MVB12A MVB12B MYBBP1A MYBPC1 MYBPC2 MYBPH MYCBP2 MYCT1 MYH1 MYH2 MYH3 MYH4 MYH7 MYL1 MYL11 MYLK MYLK2 MYLK4 MYO18A MYO18B MYOM1 MYOM2 MYOM3 MYOT MYOZ1 MYOZ3 MYPN NAA30 NACA NCBP1 NDRG1 NDRG2 NDRG3 NDUFV3 NEB NEDD1 NEDD4 NEFH NEK3 NEK9 NES NEXN NF1 NFATC1 NFIA NFIB NFIL3 NFIX NME2 NOL3 NOP2 NOP56 NOS1 NOS3 NPEPL1 NPEPPS NR4A1 NRAP NSFL1C NUCB1 NUDT19 NUFIP2 NUMA1 NUP153 NUP155 NUP188 NUP98 OBSCN OCIAD1 OCSTAMP OGDH OGFR OPTN OSBPL11 OSBPL1A OSBPL6 OSBPL9 OTUD4 OTUD7B OXSR1 P2RY2 PABIR1 PACS2 PACSIN3 PADI2 PAIP1 PAK2 PALLD PALM2AKAP2 PALMD PANK4 PANX1 PARP3 PAXBP1 PBXIP1 PCBP1 PCDH1 PCDH12 PCIF1 PCM1 PCNT PCYT1A PCYT1B PDAP1 PDCD11 PDCD4 PDE4A PDE6C PDHA1 PDIA6 PDLIM1 PDLIM3 PDLIM5 PDLIM7 PEAK1 PEBP1 PERM1 PFKL PFKM PGK1 PGM1 PGP PGRMC2 PHC3 PHF2 PHIP PHKA1 PHKB PHLDB1 PI4K2A PKM PKN2 PLAA PLCL2 PLEC PLEKHF2 PLEKHM2 PLIN4 PLPP1 PLPP6 PLPP7 PML PNN PNPLA6 PNPLA7 POLL POPDC1 PPFIA1 PPHLN1 PPIP5K1 PPM1G PPM1J PPME1 PPP1R12A PPP1R12B PPP1R14A PPP1R1A PPP1R3A PPP1R3C PPP1R7 PPP2R5A PPP2R5C PPP3CA PPP6R2 PRDM2 PRKAA1 PRKAA2 PRKAB2 PRKAG2 PRKCA PRKCE PROB1 PRR14 PRR33 PRRC2A PRRC2B PRRC2C PRX PSMA5 PSMC3 PSMD1 PSMD2 PSMF1 PSPH PTDSS1 PTDSS2 PTGES3L PTPN12 PTPN21 PTPRC PXN PYGM PYGO2 QKI R3HDM1 R3HDM2 RAB12 RAB14 RAB18 RAB3GAP2 RABGEF1 RAD23A RAD23B RAF1 RAI1 RANBP10 RANBP2 RANBP3 RANGAP1 RAPGEF1 RAPGEF2 RB1CC1 RBBP6 RBM20 RBM25 RBMX RBMXL1 RC3H2 RCSD1 RDX REEP1 RELT REM1 REPS1 RETREG1 RFC1 RGCC RGS3 RHBDF2 RIOX1 RIPOR1 RNF123 RNMT ROCK2 RPL10A RPL19 RPL6 RPN1 RPS2 RPS6 RPS6KA1 RPS6KA2 RPS6KA3 RPS6KA5 RPS6KB1 RPS6KB2 RPTOR RRAD RRAGC RRAGD RSRC2 RTKN RTN2 RTN4 RUFY1 RYR1 S100A13 SACK1B SACS SAFB SAMD11 SAMD4A SARAF SCAPER SCLT1 SCN4A SCRIB SCRN2 SEC16A SEC31A SEC31B SECISBP2 SENP7 SEPTIN7 SERBP1 SF3B2 SFR1 SGCD SGTA SH2B1 SH3BP5L SH3KBP1 SH3PXD2A SH3RF2 SIK2 SIRAL2 SIRT2 SLAIN2 SLC12A2 SLC16A1 SLC16A3 SLC20A2 SLC25A11 SLC25A4 SLC25A46 SLC26A6 SLC2A4 SLC35F6 SLC41A3 SLC4A4 SLC4A7 SLC9A7 SLITRK4 SLX9 SMARCA4 SMCR8 SMG7 SMG8 SMG9 SMPX SMTN SMTNL1 SMTNL2 SMYD2 SNAP29 SNTA1 SNTB1 SNX1 SNX3 SORBS1 SORBS2 SORBS3 SOX6 SPAG9 SPART SPECC1L SPEG SPR SPRY2 SPTAN1 SPTB SPTBN1 SQSTM1 SRA1 SRL SRP14 SRP72 SRPK2 SRRM1 SRRM2 SRRT SRSF1 SRSF11 SRSF3 SRSF4 SSB STAT5B STAU2 STBD1 STIM1 STIM2 STK11IP STMN1 STON2 STRN3 STX12 STX7 STXBP5 SUGP1 SUN2 SVIL SYMPK SYNC SYNE1 SYNE2 SYNJ1 SYNM SYNPO SYNPO2 SYNPO2L SYPL2 SZRD1 TAB3 TACC1 TACC2 TAGLN2 TAOK1 TAPT1 TAX1BP1 TBC1D1 TBC1D10B TBC1D16 TBC1D17 TBC1D4 TBX15 TCAP TCEA1 TCEA3 TCEAL5 TCF4 TCOF1 TCP11L1 TCP11L2 TEX2 TEX264 TFEB THOC5 THRAP3 TIMM50 TJP1 TJP2 TLCD2 TLE4 TMCC1 TMEM100 TMEM11 TMEM245 TMEM38A TMEM41B TMEM63B TMOD4 TMPO TMX1 TNIK TNNC2 TNNI1 TNNI2 TNNT3 TNS1 TNS2 TOE1 TOM1 TOM1L1 TOM1L2 TOMM34 TOMM70 TOP2B TOR1AIP1 TPD52 TPD52L2 TPI1 TPPP TRA2A TRAF6 TRAK2 TRAPPC10 TRAPPC12 TRAPPC9 TRIM2 TRIM24 TRIM25 TRIM28 TRIM47 TRIM54 TRIM55 TRIP12 TRRAP TSC1 TSC2 TSC22D3 TSC22D4 TSNAX TTC4 TTC7B TTF1 TTF2 TTLL7 TTN TXLNA TXLNB UACA UBA1 UBAP2L UBE2J1 UBE2O UBR3 UBR4 UBR5 UBXN1 UBXN2A UBXN6 UCK2 UFD1 UGGT1 UGP2 ULK1 ULK3 USP15 USP19 USP2 USP24 USP45 USP47 USP5 UTP14A UTRN VAMP3 VAMP5 VAPA VAPB VDAC1 VIM VIPAS39 VPS13D VPS26B VPS51 VPS72 WDR59 WDR7 WFS1 WIPF3 WIPI2 WNK1 WNK2 WWP2 XIRP1 XIRP2 XRCC6 YAP1 YBX1 YBX3 YTHDC1 ZBTB16 ZBTB20 ZC3H13 ZC3H14 ZC3H4 ZC3H7B ZC3HC1 ZDHHC5 ZFP36 ZFP36L1 ZFR ZFYVE16 ZFYVE19 ZMYM4 ZNF830 ZSWIM8 ZYX
